Paper: PMC11467036
Source: Rummagene, which extracts columns of genes from supplementary tables. Genes are given as human symbols even where the study used another organism, and not in the table's order.

Column: CTM2-14-e70052-s002.xlsx-Table_S4-Table_S4_The_putative_biomarkers_characterizing_the_engrafted_PFO-MSCs_in_the_diabetic_DUA_Related_to_Figure_4
Genes (34): ATF3, CALD1, CCL7, CD274, CD34, CDK5, CSF1, EDN1, EPHA2, FGFR1, FOS, HGF, HLX, IDO1, IL6, MAFF, MET, MUC1, MYLK, MYOD1, NEDD9, NOS2, NR4A1, PAX7, PLAU, PTGES2, PTGS2, RHOA, SNAI1, SPATA13, SVIL, THBS1, VRK3, ZC3H12A

Column: CTM2-14-e70052-s002.xlsx-Figure_3F-Sourece_data_Related_to_Figure_3F
Genes (223): ACTMAP, AGPAT5, AJUBA, ALKBH3, AMDHD2, ANAPC16, ANKLE2, ANP32E, ARMC8, ASAP1, ASNSD1, ASPM, ATXN3, AZIN1, BDNF, BNIP1, BRI3BP, C14orf132, C1RL, CACUL1, CBLL1, CCDC82, CDIN1, CDK8, CEBPZ, CEP135, CEP97, CFL2, CLINT1, CLN5, CMPK1, CMTR2, COL11A1, COQ2, CPD, CPNE3, CPSF2, CREBL2, CXorf38, DCK, DCLK1, DCTN5, DDIT4L, DDX6, DIAPH3, DIS3L, DNAAF10, DPP8, DYNC2H1, EEF2K, EI24, EIF4E2, ELOVL6, ENAH, ETS2, FAM91A1, FANCL, FDX1, FERMT2, FGD1, FLVCR1, FMR1, FOXP1, FOXRED2, FXR1, GCOM1, GID8, GJC1, GNE, GPBP1, HECTD1, HELLS, HMGXB4, HNRNPR, HOXB7, HSPA4, IFT38, IFT81, IFTAP, IMPA2, INTS12, IRF2, KAT5, KBTBD6, KIF14, KITLG, KIZ, KLHL27, KLHL9, KNOP1, KTN1, LAPTM4B, MAP3K2, MCM2, MCM3, MDM2, MED19, MED4, MEF2A, METTL9, MGST2, MID1, MKRN1, MOK, MOSMO, MRS2, MTA1, MTMR2, MYO19, NAA15, NAB1, NDE1, NEDD4, NEFM, NENF, NSD2, NSUN6, NUP107, NUP35, NUP43, NUS1, OSBPL10, PAK2, PANK2, PAQR7, PAWR, PCBP2, PCGF2, PDE7B, PET117, PFDN6, PHF5A, PIK3C2A, PIK3R4, PLSCR1, POLA2, POLR2K, PPFIA1, PPIL3, PRKX, PTBP3, PTEN, PTP4A1, PTPN2, PURB, PXK, RABEP1, RAD23B, RAD51AP1, RAP2B, RAPGEF6, RBM12, RBM17, RECQL, RNASE4, RPP25L, RPP30, RPUSD3, RRM1, RXYLT1, RYBP, SAP30L, SCAF11, SEC23IP, SERTAD2, SETD3, SKIL, SLC24A1, SLC25A24, SLC25A36, SLC38A1, SLFN5, SLU7, SMARCAD1, SMC4, SMIM15, SNN, SNX19, SOCS5, SPPL2A, SREBF1, SRSF10, STC2, SYTL2, TACC1, TAF9B, TATDN1, TDP2, TENM4, TFPI, THOC1, TIMM10, TIPRL, TMED7, TMEM231, TMSB15A, TNPO2, TRIM2, TRIM37, TSPAN3, TTL, TTLL4, TTLL7, UBE2B, UBE2Q1, UBE4B, UBTD2, URI1, USP32, UTP6, VAMP7, VEPH1, VTI1B, WAPL, WDFY1, WEE1, YWHAZ, ZBTB4, ZBTB7A, ZNF300, ZNF367, ZNF580, ZNF804A

Column: CTM2-14-e70052-s002.xlsx-Figure_3F-Unnamed_1
Genes (277): ABHD10, ABI2, ABRAXAS1, ACOX1, ADARB1, ADD3, AFTPH, AGO2, AKT2, AKT3, ALDH3B1, ALG6, ANAPC4, ANKRD9, AP3S2, ARHGAP15, ARID1B, ARID2, ARID4B, ARL4C, ARL6, ATF7, ATG9A, ATOH8, ATP5F1C, AXL, BACH2, BCKDHB, BMI1, BMP1, BPTF, BTG3, CAB39, CAP2, CCDC149, CCNG2, CCT2, CCT5, CDC37L1, CDC42SE1, CDCA7L, CDH4, CDK11A, CDKN1C, CEBPG, CEMIP, CEP83, CNOT7, COA7, COG5, COX15, CRISPLD1, CSE1L, CSNK1E, CSNK1G1, CSTF2T, CXCL3, DCAF13, DCTN5, DDIAS, DDIT3, DDX43, DDX50, DENND5B, DEPDC1, DESI1, DHRS13, DHX30, DNAJC10, DNTTIP2, DOP1A, DRG1, DSN1, DUSP4, E2F1, EIF3A, EIF5A2, EIF5B, EOLA1, EPG5, EPRS1, ERBIN, FAR1, FDX1, FMC1-LUC7L2, FYTTD1, GABRB1, GEMIN6, GFPT1, GGNBP2, GMPR, GNAI3, GPD2, GPN2, GPR173, GPR21, GRK4, GSE1, GXYLT2, H4C4, HAPSTR1, HBS1L, HNRNPA0, HNRNPD, HSPA13, HYI, IER5L, INIP, IPO7, JHY, KBTBD2, KCNMA1, KCNN2, KCTD16, KIAA1671, KIF18A, KLHDC10, KLHL5, KMT2C, KPNA1, KRAS, KSR1, LACTB, LDLRAD3, LGALS8, LIN52, LLPH, LNPK, LPP, MAMLD1, MAP3K13, MAP3K2, MAP3K3, MAVS, MB21D2, MBD5, MCAM, MCMBP, ME1, METTL25, MIEF1, MSANTD4, MYO9A, NAIF1, NCBP1, NCDN, NCOA3, NEK2, NEK3, NFIX, NHLRC3, NLK, NMI, NOM1, NRBF2, NUDT4, NUFIP2, NXPE3, OGFOD1, OGG1, OGT, OR51E2, OSTM1, PAFAH1B1, PARD3, PCF11, PDE3A, PEX3, PGM2L1, PHACTR4, PHC3, PHF10, PHF11, PMS2, PNPLA3, POGK, POLA1, POLR2K, PPP1R3E, PPP2R3A, PPP3CB, PQBP1, PRMT2IP, PSENEN, PSPH, PWP1, RAB27A, RALGAPB, RAPGEF6, RBBP4, RBM27, RBM6, RGPD5, RHEB, RINT1, RIOK3, RIOX1, RNF217, RNF41, RSF1, SAMHD1, SAP130, SCAF11, SCFD2, SCLY, SEC22C, SECISBP2, SEPTIN6, SERBP1, SH3BP5, SHLD2, SHROOM1, SKA2, SKP1, SLC25A14, SLC30A5, SLC36A4, SLC44A1, SLCO3A1, SMIM10L2A, SOCS4, SPATA9, SPTBN1, SRPK2, SRRD, SRSF7, STK17A, STMN2, SUMO3, SV2A, TARS3, TBC1D2, TBC1D24, TBX18, TERF1, TFRC, THUMPD1, TMEM168, TMEM231, TMEM60, TMEM97, TMEM9B, TMLHE, TMPO, TRAPPC10, TRAPPC3, TRIM11, TRIM68, TSHZ1, TTC13, TTC8, UBE2J1, UBE3D, UBR5, UCHL5, UCK2, USP1, USP13, USP37, VANGL1, VEZF1, WAC, WDR37, WDR48, WDR5, WTAP, XPR1, YWHAZ, ZDHHC21, ZFP41, ZFR, ZNF143, ZNF148, ZNF22, ZNF416, ZNF487, ZSCAN29

Column: CTM2-14-e70052-s002.xlsx-Figure_3F-Unnamed_2
Genes (204): ABCF2, ACAP3, ACSL1, ADIRF, ALAS1, ALDH3A2, ALG8, ANAPC7, ANP32B, APIP, ARHGAP18, ARL6IP6, ASAP1, ATG13, ATP1B1, ATP2A2, ATP2B1, ATP6V1A, B4GALT5, BANP, CAMKK2, CCDC28A, CCN1, CCNH, CD164, CDC42EP3, CDH13, CDK16, CENPV, CFDP1, CHD4, CHML, CHURC1, CLU, CNOT2, COL5A2, COPRS, COPS8, COPZ1, COQ3, CRELD1, CRIPT, CSRP2, CTPS1, CXCL8, DDX21, DENND4B, DPAGT1, DPP7, DPY30, DST, EIF3A, ELL2, ENTPD4, ENTR1, ERGIC1, FADS1, FAM13A, FAM162A, FAM219A, FBXO38, FOXO3, FRMD6, FST, FUBP3, FUT8, GET4, GPRC5A, GREM1, GSDME, HACD2, HDGFL3, HELLS, HSPA9, IDS, IFT20, IFT25, INHBA, IRF7, ITFG1, JUN, KCTD20, KIF5B, KLHDC3, LARS1, LATS2, LGMN, LIPA, LRP12, MAGT1, MAP3K20, MAP4, MAPK1IP1L, MCUR1, MED28, MEIS2, MIGA2, MME, MNAT1, MOGS, MSANTD3, MTAP, MTFR1, MXRA5, N4BP1, NACC2, NFATC2IP, NFX1, NINJ1, NQO1, NUP98, OAT, OPN3, ORAI3, P4HB, PABIR2, PAFAH1B1, PCNP, PCYOX1, PDGFC, PDZD8, PHC1, PHF19, PNMA1, PNPO, POGZ, POPDC3, PPA2, PPIG, PPP2CA, PRAG1, PRKD3, PRR14, PRRC2B, PWP1, QTGAL, RAB18, RAB31, RAB34, RAB3GAP2, RBM17, RBM39, RBMS3, RC3H1, RDX, RECQL, RMDN1, RNF213, RTF1, RYBP, S1PR3, SASH1, SEC23B, SEC63, SELENBP1, SELENOO, SEPTIN10, SERP1, SF3B2, SLC12A2, SLC30A1, SLC39A6, SLC66A3, SMARCE1, SMC5, SMTN, SNAI2, SNTB2, SPA17, STAM, STIP1, STMP1, TBC1D20, TIA1, TIAL1, TIMM10, TJP1, TM9SF2, TPP2, TREX1, TRIAP1, TTL, TUG1, TWF1, TXNDC9, UBA2, UBE2N, UBIAD1, UPF3A, UQCRC2, USO1, USP7, VCAN, VEZT, VPS35L, WASHC2C, WASHC5, WDR73, YTHDF2, ZC3H12A, ZC3H15, ZFP91, ZNF766, ZYG11B

Column: CTM2-14-e70052-s002.xlsx-Figure_3F-Unnamed_3
Genes (248): ACTMAP, ACTR10, ADAMTS1, AGAP6, AGO1, AJUBA, AK3, ALG5, ARIH2, ARL8B, ATG2B, ATIC, AZIN1, B3GALT6, BNIP1, BORCS8, BRI3BP, C14orf132, C1RL, C5orf22, C5orf24, C6orf120, C9orf85, CAMTA1, CAMTA2, CAND1, CANX, CBLL1, CBX3, CDC16, CDC27, CDIN1, CEBPZ, CENPN, CEP135, CEP97, CHURC1, CLN5, CLTC, CMPK1, COX17, CPT2, CRLS1, CSNK1D, DAZAP1, DCLK1, DDX39A, DEK, DENND10, DENR, DIAPH3, DIS3L, DNAAF10, DNAJB6, DNAJC13, DYNC2H1, EDIL3, EFR3A, EIF5, EIF5B, ELOC, EMSY, ERLEC1, EXOSC1, FAM120A, FAM91A1, FDX1, FEN1, FERMT2, FGD1, FGFR1OP2, FOXRED2, FRA10AC1, FXR1, GCOM1, GID8, GINS2, GJC1, GNL3, GPN1, GRK5, HEXB, HMGXB4, HNRNPLL, HNRNPUL2, HOXB2, HSPA4, HUS1, HYI, IFT38, INTS12, KAT5, KBTBD2, KBTBD6, KIF14, KIFBP, KITLG, KLHL27, KLHL9, KMT2D, LAMA4, LAMC2, LAPTM4B, LONP2, LRPPRC, LSM14A, MAN1A1, MAPK1IP1L, MARCHF7, MASTL, MCM3, MCM3AP, MCM6, MDM2, MED25, MED4, METTL9, MGST2, MKRN1, MLH1, MOB2, MOK, MRGBP, MRPS31, MRS2, MTA1, MTCL1, MYO19, NAA15, NCOA4, NDUFA1, NEK7, NENF, NFKBIZ, NKAP, NMRAL1, NMT2, NSUN6, OCIAD2, OPTN, PAFAH1B1, PAPOLA, PAPPA, PAQR7, PCBP2, PCGF2, PEG10, PET117, PFDN6, PFKM, PIK3C2A, PIK3R4, PIP4P2, PLK2, PNN, POLA2, PPFIA1, PPP1CB, PPP1R7, PRKACB, PRKX, PSMA2, PTBP3, PTX3, PUM1, PURB, RAC1, RAD23B, RAD51AP1, RAP2B, RAP2C, RBM12, RBM17, RBM8A, RECQL, RHOBTB3, RHOT1, RNF135, RPA3, RPL22, RSL24D1, RTN4, SAP30L, SCCPDH, SLC25A32, SLC38A1, SLC44A2, SLU7, SMAD2, SMARCAD1, SMARCE1, SMC4, SPCS2, SPIDR, SPPL2A, SREBF1, SRP54, SRSF10, SRSF11, SSR1, SUPT20H, SYTL2, TACC1, TATDN1, TAX1BP1, TBC1D2B, TCEAL4, TCF12, TCF20, TDP2, TENM4, TEX10, THAP12, THOC1, TIMM17A, TLE4, TMED5, TMEM245, TMEM50A, TMSB15A, TNPO2, TOE1, TOMM70, TRIM2, TRIM22, TRIM37, TRIM44, TSLIG1, TSPAN5, UBE2B, UBE4B, UFC1, USP32, VAMP7, VRK2, WDFY1, WEE1, WNT5B, YIPF5, YWHAZ, ZBTB7A, ZCCHC10, ZFAND5, ZFHX4, ZNF124, ZNF217, ZNF777, ZNHIT3

Column: CTM2-14-e70052-s002.xlsx-Figure_3F-Unnamed_4
Genes (190): ABHD14A, ACAD9, ADAMTS2, ADAMTSL1, ADGRE5, AEBP1, AGA, AGFG1, AIP, AK1, AK4, AKIRIN1, ALKBH4, ALKBH7, ANKRD11, ANTXR1, AP1M1, ARAP3, ARMC1, BABAM2, BBIP1, BDH2, BIVM, BLOC1S4, C14orf132, C18orf21, C1orf54, C8orf82, CAPG, CCDC127, CCDC59, CCL7, CD44, CDK5, CEP104, CFAP36, CHORDC1, CHST2, CKLF, CNPY2, CRKL, CUX1, CYB5A, CYFIP2, DCPS, DCTN1, DDX46, DGKZ, DTWD1, DUSP1, DUSP7, DUT, ECPAS, EIF4EBP2, ELK4, EMC9, EPG5, FAM149B1, FAM174A, FAM3C, FBXO33, FBXO7, FGFR1, FKBP1A, FOS, FRMD4A, GABBR2, GAL3ST4, GAPVD1, GBF1, H2AZ2, HACL2, HEATR5A, HIBADH, HIRA, HIVEP3, HLX, HMGXB4, HOXA7, HS1BP3, HS2ST1, HSPA2, HSPE1-MOB4, HTT, HUWE1, ICAM3, IGF2BP3, ISG20L2, ISYNA1, KANSL2, KDM4B, KGD4, KLF4, LIMK1, LRRC32, MAD2L2, MAFK, MBD4, MBTPS1, MED13L, MGARP, MMP11, MRPL40, MTCL2, MUC1, NAA50, NF2, NFKBIE, NPHP4, NT5E, NUB1, NUP160, NUS1, OTUD5, PA2G4, PACRGL, PAG1, PDGFD, PDS5B, PEX16, PHAX, PNPT1, POLE4, POLR3F, PPP1R16A, PPP2R3A, PRCC, PREX1, PRKD2, PSD3, PSMD10, PSTK, PUSL1, PYROXD1, RAB21, RASSF3, RASSF8, RBPJ, RBSN, RFNG, RGL1, RHOA, RHOJ, RNF126, RNF130, RPS27L, SBNO1, SDHAF3, SEMA5A, SGK1, SIX5, SKAP2, SLC35A2, SP140L, SPATS2, SRP72, SRPRB, SSX2IP, ST3GAL2, SVIL, SYNJ2BP, TAOK1, TIMM23, TIMMDC1, TMED2, TMEM69, TRAF5, TRIP12, TSLIG3C, TSN, UBE2F, UBE2M, UIMC1, USP36, VRK3, WARS2, WDR54, WLS, WRNIP1, WSB1, XPOT, YIF1B, YWHAE, ZFP36, ZNF263, ZNF268, ZNF276, ZNF532, ZNF598, ZSWIM7

Column: CTM2-14-e70052-s002.xlsx-Figure_3F-Unnamed_5
Genes (133): ABHD2, ADAMTS2, AFAP1L1, AGA, AGMAT, APOOL, BCLAF1, BST1, BTRC, BUB3, C1QTNF2, C2orf69, CAVIN2, CCDC22, CCNB1, CDC6, CDK14, CFAP300, CHD9, CHID1, COQ7, COX16, CTBP2, CTPS2, CTTNBP2NL, CUX1, CYB5B, DCAF10, DHX40, DOCK2, EPS15L1, ERGIC2, FAM110B, FAM204A, FDXACB1, FLVCR2, GATAD1, GEMIN4, GLG1, GPALPP1, GTSE1, HOXC9, HSPA9, IDS, INTS2, INTS6, JADE2, KAT8, KIF13B, KLHL7, KPNA1, LAMP2, LRIF1, LRRC42, MAP3K3, MAP3K7CL, MAPKAPK3, MFHAS1, MICAL3, MINDY2, MLF1, MORC4, MRPS10, MRPS12, MTFMT, MUC12, MYLIP, NAPEPLD, NDC1, NFAT5, NFYB, NR4A1, NUP50, OSCP1, PDCL3, PDK1, PER2, PEX13, PGA3, PHF6, PHLDA1, PINK1, PKP4, PLA2G12A, PPIE, PRPF38A, PSMC3, PSMD5, RABL3, RALGPS2, RBMS2, RETREG2, RNF10, RNFT2, RNLS, RRM2B, RUMY1, SGPL1, SLC9A8, SNX1, SOCS1, SPATS2, SPG7, SPIN3, SPOCK3, SRR, SSR3, ST3GAL1, STXBP4, TAF13, TCF7L1, TFAM, TIRAP, TMEM204, TMEM9B, TOM1L1, TRIM41, TROAP, TSPYL4, TTLL5, TYW3, UBE2G2, UBXN7, WDR26, ZBTB2, ZDHHC3, ZMIZ2, ZNF33A, ZNF41, ZNF638, ZNF655, ZNF846, ZNF880

Column: CTM2-14-e70052-s002.xlsx-Figure_3F-Unnamed_6
Genes (221): AATF, ABHD3, ABHD5, ADAMTSL1, ADGRG1, ADNP, AGPS, AKAP12, AKR7A2, ANKFY1, ANKRD17, AP3D1, ARG2, ARHGEF7, ARL3, ARL4A, ARPP19, ASPSCR1, ATG13, ATP11A, BBS1, BCL2L2, BLOC1S6, BRAP, BSDC1, BTAF1, C11orf65, C17orf100, C2CD5, CASK, CC2D1A, CCDC117, CCN4, CCNY, CEP89, CFAP20, CFH, CHD4, CHI3L1, CITED2, COA5, COL4A6, COMT, COPG1, COQ9, COXFA4L2, CPEB1, CRADD, CTNS, DAGLB, DBNL, DBT, DENND4C, DHRS4, DUSP7, EFNB2, EGFR, EHD4, EIF4A1, EMC2, FBH1, FBXL15, FBXO34, FERMT2, FGF5, FKBP11, FLRT2, FNIP1, FOSL2, FOXN3, FZD7, G0S2, GALNT2, GLMP, GLOD4, GOSR2, GPER1, GSR, GTF2H1, HACD4, HADH, HADHA, HDAC6, HDLBP, HGF, HMOX2, HS3ST1, HTATIP2, ID2, IDS, IDUA, IER3, IFT88, IKBKB, IL13RA1, IL6ST, ING5, ITFG2, ITPKB, JMJD6, JOSD1, KIAA2013, KIF3C, KIF9, KLC1, LBH, LMOD1, LOC102724159, MAFF, MAP4, MCAT, MDH2, ME3, METTL2A, MICU3, MOCS2, MRM2, MRPL10, MSL1, MTMR10, NAALADL1, NADK, NALF1, NAV1, NCAM1, NECTIN2, NEK6, NPHP3, NSD3, NUP42, NUP62, PAFAH1B2, PALM2AKAP2, PALS1, PARD6G, PARVA, PCGF1, PCGF3, PCID2, PCYOX1L, PHACTR2, PI4KB, PIBF1, PLAC9, PPP1R13L, PPP2R5C, PPP4R2, PPTC7, PTP4A1, RAB28, RAB3B, RBBP6, RCN3, RHOQ, RNF114, RNF168, RNF216, RNF40, ROBO1, ROCK2, RPUSD4, SARS2, SBF2, SCAI, SEC31A, SERGEF, SFI1, SH3BP5, SIAE, SKIC3, SLC25A28, SLC2A5, SLC33A2, SLC35E1, SLC38A5, SLC6A15, SMIM7, SPAG16, SPATA13, SPATA18, SPRED2, SREK1, SRSF1, SS18L1, SSX2IP, STC1, STX16, STX6, TAF2, TCEA2, TCF21, TECPR2, TGFBR3, TIMM10B, TK2, TMEM185A, TMEM98, TONSL, TRMT6, TSEN15, TST, TYW1, UFSP2, UQCC6, USP40, VAMP4, VPS26B, VPS41, VPS8, WDR12, WDR47, WIPF2, YES1, ZNF12, ZNF561, ZNF593, ZNF692, ZNF747, ZNF83, ZNHIT6, ZRANB1

Column: CTM2-14-e70052-s002.xlsx-Figure_3F-Unnamed_7
Genes (193): AACS, ABCC4, ACTR1A, ADCY7, AHCYL1, ALDOC, AP4M1, ARHGEF3, ARPC4, ARPC5, ASXL1, ATXN1L, BACE2, BANP, BET1, CAMK2G, CASP6, CBR1, CCDC102A, CCDC59, CCNQ, CD44, CDK16, CEBPD, CERCAM, CHMP3, CMSS1, CNOT8, COG7, COL12A1, CREB3, CRIPT, CTBP1, DBN1, DCTD, DDB2, DGKH, DHCR7, DNAJB1, DUSP14, DUSP5, DUSP6, ECPAS, EDEM2, EDRF1, EFTUD2, EIF2D, EIF4B, EPHA2, ERCC1, ERCC5, EXOC3, FAM13A, FAM162A, FBXO16, FBXW5, FBXW7, FJX1, FKBP1A, FLT3LG, FOSB, GAS2L1, GASK1B, GEM, GLG1, GLIPR1, GOLGA3, GPR161, GPS1, GYS1, H1-2, HERC2, HGF, HLA-B, HLA-DPA1, HNRNPLL, HP1BP3, HPCAL1, HSD17B11, IDH3B, INF2, IP6K2, KCTD10, KIAA0232, KLC1, KLF10, KLF6, KRT8, LAMB2, LIMA1, LPAR1, LRRFIP1, LZTS2, MAD2L1BP, MAP3K20, MAP4, MBTPS1, ME2, MGLL, MLEC, MMD, MMP24OS, MPDU1, MRPL28, MRPS2, MTFR1L, NAA30, NAA60, NCBP2, NCOR2, NECAP2, NFKB1, NIPAL2, NRIP3, NTPCR, NUDT22, NUPR1, OLFML2B, OTUB1, PARVA, PCCB, PDCD11, PDLIM3, PGAP6, PGM1, PHB1, PITHD1, PLA2G12A, PLAUR, PMM2, PNKP, PPIE, PPP2R5E, PRPF40B, PRR14, PSMB8, PSME3, PSMG4, PYCARD, QPCT, R3HDM4, RAC2, RBFOX2, RFTN1, RNGTT, RPA1, RPS23, SAMM50, SCARF2, SCRN2, SEC14L1, SELENOO, SERBP1, SERPINF1, SLC16A3, SLC16A4, SLC25A13, SLC35B2, SLC35C1, SMAD4, SMAGP, SMARCC1, SRRM1, SSB, STK25, TBL2, TERF2IP, TMED1, TMEM14A, TMEM183A, TMEM43, TNIP2, TPP1, TUSC2, TUT7, TZMP1, UBAP2L, UBE2D2, UBE2H, USP21, VAV2, VEZT, WDR18, WDR41, WRAP73, YPEL5, YY1, ZCCHC24, ZFAND5, ZNF12, ZNF22, ZNF581, ZNF710

Column: CTM2-14-e70052-s002.xlsx-Figure_3F-Unnamed_8
Genes (153): ACTR2, ADAMTS3, ADAT2, AFG2B, ANGPT1, ANKRD37, AREG, ARHGAP18, ARHGEF10, ARID1B, ARMCX5-GPRASP2, ATF7IP, ATG5, ATXN1, ATXN3, AZI2, BEND6, BLTP3B, BTBD19, CCDC137, CCDC14, CCDC50, CENPC, CEP104, CTH, CYB5R2, DCAF12, DNASE1, DNM2, DORIP1, DPYSL4, DSP, EGFR, EMP1, ENSA, EPB41, ERVK3-1, FAAP24, FARS2, FAS, FBXW2, FDCSP, FLAD1, FN1, FOXO3, FRMD4A, FSD1L, GAREM1, GCC2, GPAM, GRTP1, GZF1, HACD2, HDAC8, HFE, HILPDA, HOXA3, HSP90AB1, HSPB6, ICAM4, INTS7, INTU, ITPRID2, JCAD, KBTBD7, KCTD12, KIAA1755, KIF26B, LARS2, LIMS1, MAML3, MAP9, MAX, METTL21A, MMRN2, MSH3, MSI2, MTAP, NAA35, NADK, NCKIPSD, NECAB3, NFYA, NKTR, NPC1, NUDT5, NUP98, PCNX1, PCYOX1, PHACTR2, PJA1, PLAU, PMAIP1, PNO1, POLR3H, POU2F2, PPM1K, PPP1R21, PROS1, PSMG1, PTGS2, RAB1A, RBBP8, RHOBTB1, RIPOR3, RRN3, SEC63, SEPTIN6, SFXN3, SGCB, SH3GLB1, SH3TC1, SIRT7, SKI, SLC11A2, SLC18B1, SLC25A36, SLC38A10, SLC61A1, SMAD1, SMCHD1, SMPDL3A, SOCS3, SPATA22, SPATA24, SREK1, TGFB2, THAP5, THG1L, TMEM59, TNFRSF10D, TOB1, TOM1L2, TOMM40L, TOR1AIP1, TPP2, TPRA1, UBFD1, USP1, VCPIP1, VPS35, VPS4B, WDFY3, WDR1, WWC3, XPR1, XRCC5, YY1, ZBTB41, ZC3HAV1, ZFP36L1, ZFYVE26, ZNF264

Column: CTM2-14-e70052-s001.pdf-0-REAGENT_or_RESOURCE
Genes (14): CD274, CSPG4, EDA, GCLC, GCLM, GPX2, GSR, MET, MRC1, MYOD1, NOXA1, NOXO1, PAX7, RHOA
